Paper: PMC5843348
Source: Rummagene, which extracts columns of genes from supplementary tables. Genes are given as human symbols even where the study used another organism, and not in the table's order.

Column: pone.0194146.s002.xlsx-Fig3A-gene_name
Caption: STAT3 BRGs (Fig 4D). Lists of the regulated genes can be found in the **S1 File**  Raw data from Figs 3–6.(XLSX)  Click here for additional data file
Genes (5): ANKRD37 OAZ2 PFKFB3 PTGS2 TFRC

Column: pone.0194146.s002.xlsx-Fig3B-gene_name
Caption: STAT3 BRGs (Fig 4D). Lists of the regulated genes can be found in the **S1 File**  Raw data from Figs 3–6.(XLSX)  Click here for additional data file
Genes (7): ANKRD37 CCN1 CLK1 NEDD9 SIK1 SIX4 TFRC

Column: pone.0194146.s002.xlsx-Fig3C-gene_name
Caption: STAT3 BRGs (Fig 4D). Lists of the regulated genes can be found in the **S1 File**  Raw data from Figs 3–6.(XLSX)  Click here for additional data file
Genes (12): ANKRD37 DUSP1 DUSP5 DUSP6 EGR1 ERRFI1 IL6 KLF9 PER2 PTGS2 RHOB SRF

Column: pone.0194146.s002.xlsx-Fig3D-gene_name
Caption: STAT3 BRGs (Fig 4D). Lists of the regulated genes can be found in the **S1 File**  Raw data from Figs 3–6.(XLSX)  Click here for additional data file
Genes (13): ADAMTS1 APAF1 BDNF EDN1 EGR1 ERRFI1 FAM43A NFKBIZ PELI1 RFX7 SGK1 SRF TXNIP

Column: pone.0194146.s002.xlsx-Fig4A-gene_name
Caption: STAT3 BRGs (Fig 4D). Lists of the regulated genes can be found in the **S1 File**  Raw data from Figs 3–6.(XLSX)  Click here for additional data file
Genes (37): ADM ALDOC ANKRD37 BAG3 BNIP3 CCN1 CYP1B1 DARS1 DDIT4 DDX41 DIPK2A FAM117B FAM162A HDHD5 HK2 INSIG2 KDM5B NDRG1 P4HA1 PDXP PFKFB3 PFKFB4 PLIN2 PPFIA4 PPME1 PPP1R3C RARA SAP30 SEC23B SEMA4B SLC2A1 SLC35B3 SLC4A7 TFRC TPI1 UBR5 ZHX2

Column: pone.0194146.s002.xlsx-Fig4B-gene_name
Caption: STAT3 BRGs (Fig 4D). Lists of the regulated genes can be found in the **S1 File**  Raw data from Figs 3–6.(XLSX)  Click here for additional data file
Genes (75): ADM ANGPTL4 ANKRD37 ARHGAP24 ATP2C1 ATP5MC1 BAG3 BNIP3 BNIP3L BTAF1 BTG1 CCN1 CCNG2 CLK1 CYP1B1 DARS1 DDIT4 DDX41 DIPK2A EGLN1 EIF5 ERO1A FAM110B FAM162A GPNMB GRPEL1 H2AC18 H2AC19 HAPSTR1 HK2 INSIG2 IVNS1ABP KLF4 LGALS8 LIMA1 LONP1 LOX MAT2A MCL1 MRFAP1L1 NDRG1 NEDD9 OAZ2 OGA P4HA1 PFKFB3 PGM2 PIGA PLIN2 PLOD2 PNN POFUT4 PPFIA4 PTGS2 RAD23B RARA RIOK3 RSBN1 SAP30 SERTAD1 SH3RF1 SIK1 SIX4 SLC2A1 SLC38A1 SLC3A2 STARD13 TFRC TMEM250 UAP1 VASN VCAM1 VEGFC WDFY3 YEATS2

Column: pone.0194146.s002.xlsx-Fig4C-gene_name
Caption: STAT3 BRGs (Fig 4D). Lists of the regulated genes can be found in the **S1 File**  Raw data from Figs 3–6.(XLSX)  Click here for additional data file
Genes (33): ABCB6 ADM ANKRD37 BRIX1 CCN1 CYP1B1 DDIT4 DEPP1 FAM43A GADD45A GDF15 IER3 IL1B IL6 IRF1 LRRC17 MBP NDRG1 PLEKHA2 RARA RCAN1 RFX7 RHOB RNF24 SAP30 SEMA4B SERPINE1 SIPA1L2 SLC20A1 SLC2A3 SYTL2 TIPARP VPS37D

Column: pone.0194146.s002.xlsx-Fig4D-gene_name
Caption: STAT3 BRGs (Fig 4D). Lists of the regulated genes can be found in the **S1 File**  Raw data from Figs 3–6.(XLSX)  Click here for additional data file
Genes (113): ABL1 ABL2 ADAM9 ADAMTS1 ADM AKR1C3 ALDH3A2 ANKRD1 ANKRD37 APOL2 ARHGAP24 BCAR3 BCL6 BDNF BTAF1 BTBD3 BTG1 CASP2 CCDC59 CCN1 CCNG2 CEBPB CEMIP2 CHIC2 COASY CSTF3 CYP1B1 CYTH2 DAPK1 DDIT4 DEPP1 DKK1 DNAJB1 DNAJB9 DUSP1 DUSP10 EDN1 EIF5 EMP1 ENC1 FAM43A FBXL18 FHL2 GADD45A GDF15 GLIS3 GPX8 H2BC5 HMGCS1 HSPA5 IDH1 IFIT1 IFIT3 IFT20 IGFBP1 IL6 IL7R IRF1 IRS2 JMJD1C KIF20A LDLR LIMA1 LONP1 LOX LPXN MCL1 MEF2D MET MIDN MKKS MLKL MYC NDRG1 NFIL3 NFKBIA NFKBIZ NGF NUB1 PAWR PELI1 PHF3 PLEKHA2 PLEKHH3 PLK2 PLOD2 PMAIP1 POLDIP3 PPP1R15A PTGS2 RARA RCAN1 RGMB RND3 RNF24 RXRA SAP30 SDC4 SGK1 SIPA1L2 SLC2A3 SLC38A1 SRF SRP72 SYTL2 TIPARP TNRC6B TXNIP UAP1 VEGFC ZC3HAV1 ZFC3H1 ZNFX1
